Paper: PMC4795482
Source: Rummagene, which extracts columns of genes from supplementary tables. Genes are given as human symbols even where the study used another organism, and not in the table's order.

Column: microarrays-05-00006.nxml--Gene_Symbol
Caption: results for qPCR (y-axis) and Affymetrix exon array (x-axis) based upon genes shown in **Table 5**  Additional genes assayed by qPCR to validate exon array results using cDNA from subjects shown in Table 2. The significant differences were shown in boldp-valueBD vs. ControlZFP36HLA-DRA1ADAMTS1RGS1NR4A1GSTM1C10ORF4TCF7L1ESAMFGFR3
Genes (9): ADAMTS1 ESAM FGFR3 GSTM1 HLA-DRA NR4A1 RGS1 TCF7L1 ZFP36
